Gene lists read by software from the paper's tables and supplementary files (Rummagene). Names were converted to human gene symbols, whatever the organism studied; row order is not kept.

Genes (107): ACADVL, ACER2, ADCY6, ADM2, ALDH2, AMPD3, ASIC3, ATOSA, ATP1A1, ATP6V1F, BID, CCL8, CDS2, CROT, CTNNB1, CXCL14, ECM1, EFEMP2, ERBB2, FGF1, FGF2, FOLR3, FRAS1, GAMT, GBA1, GBP2, GDF15, IDUA, IGF1R, IGF2, IGF2BP2, IGFBP7, IL6, IL7, INPPL1, IRF7, ITGA5, JDP2, KLHL21, KLHL5, KLK3, KMT5A, LIMK1, LTBP1, MAN2A1, MAOA, MCOLN1, MEOX2, MMP15, MMP2, MPZL1, NFE2L3, NOTCH3, NOX4, NPC2, NPR3, NSG1, OASL, PCGF2, PDE4C, PLAT, PLD1, POGLUT1, PPBP, PRICKLE2, PRODH, PSAP, PTCHD4, PTPRE, PTX3, RASD1, RGMB, SAMD9L, SERPINI1, SETD3, SLC29A3, SLC2A10, SMARCB1, SORBS2, SORBS3, SPATA18, SPINT1, SRPX, ST6GALNAC2, SVIL, TACC1, TAPBPL, TBC1D9, TCP11L2, TGFB2, TLL2, TLR2, TMEM132A, TMEM229B, TMEM59L, TNFRSF10B, TOX2, TP53, TSPAN13, TXNDC16, TXNRD1, UBD, VASH1, VCAN, VSNL1, WDR37, YPEL3
Column: 41392_2025_2279_MOESM9_ESM.xlsx-100_Random_UP-List_8_UP

Genes (107): ABCA1, ACP5, ACTA2, ACTBL2, ADCY6, ADGRG1, ADM2, ANO2, APOD, APP, ATF6, ATM, ATP6AP1, ATP6V1H, BCL2L2, BMP1, BMP7, CCDC88C, CCL11, CCNE1, CDKN1B, CERS5, CFD, CITED4, COL4A2, COL4A5, CREG1, CXCL14, CXCL6, DCBLD2, DMKN, DUSP5, EBI3, ELMOD1, ETNK1, FAM171A2, FAS, FGF1, GAMT, GHR, GOT1, H2AX, HES2, HSD3B7, IFI44L, IGF1R, IL1RN, IL23A, ITGA5, KCNN3, KDM6B, KLHL3, KLHL4, LAMB1, LGI2, MAP2K3, MGP, MICA, MMP8, MSC, MYL1, NCF2, NOX1, NPC2, NRAS, PALLD, PAM, PERP, PLAUR, PLOD1, PPFIA1, PPP1R3C, PRNP, PTPRR, PXDN, RAB40B, RAC1, RGMB, RMDN2, RUNX1, SAT1, SERPINB2, SERPINE1, SETD3, SHC1, SLC26A2, SLC2A12, SLC7A8, SPRYD3, SREBF1, STAT1, STEAP3, STK11, STX12, SYTL4, TFPI2, TLL2, TMEM86A, TNFRSF21, TRIB3, TRIM45, UBD, UPP1, VWCE, WNT5A, YPEL3, ZBTB17
Column: 41392_2025_2279_MOESM9_ESM.xlsx-100_Random_UP-List_9_UP

Genes (107): ABCA12, ABCA8, ACTC1, ADCY6, ANGPT2, ANKRD9, APOL2, ATF5, ATP2A3, BCL2, BEAN1, BTG2, BTK, CDC42BPG, CDC42SE1, CDIP1, CDKN1B, CERS1, CHEK2, CKB, CMYA5, COL15A1, COL4A4, COL6A1, COL6A2, CPA4, CPEB2, CST3, CTSD, CXXC4, DHCR24, DUSP5, EBI3, EHF, ENC1, ENPP4, FAM3C, FGF2, FN1, FOXA1, FOXO4, GPR155, HEPHL1, HKDC1, HLA-C, HSPB7, IL1RN, IL4, INHBA, IRF1, ITGA7, ITPR1, KDM4B, LDLR, LIF, LMO2, MANBA, MAPK8, MCAM, MMP11, MMP7, MTOR, NECTIN4, NFKB1, NLRP3, NMNAT2, NPR3, NTN1, PARP12, PDGFA, PLD1, PMAIP1, POGLUT1, PRICKLE2, PTGS2, PTX3, PVR, QPCT, RAB7A, RAB9B, RHBDF2, RNASEL, RNF144B, S100A4, SCARA3, SCD5, SDC1, SERPINA3, SERPINB2, SGSH, SLC25A29, SLC2A1, SOCS1, SORBS1, ST8SIA5, STAT3, TAP1, TAPBPL, THBD, TNFRSF10D, TNFSF15, TP53I3, TRIB1, TSPAN13, VCAN, WDR26, YPEL2
Column: 41392_2025_2279_MOESM9_ESM.xlsx-100_Random_UP-List_10_UP

Genes (107): ABCA8, ADGRG1, AHNAK2, ANGPTL2, APP, BACE1, BCAT1, BCL2, BGN, CCDC88C, CCL3, CERS1, CITED4, COL12A1, COL4A1, COX6A2, CRLF1, CXCL11, CXCL9, CXCR2, CYB561A3, CYP1B1, DCLK1, DDIT3, DHCR24, DKK3, DSP, EDN1, ELMOD1, ENPP2, ENPP4, EPHX1, EYA2, FAM171A2, FAM234B, FBLN5, FGFR3, FTH1, G0S2, GLB1, HDAC11, HLA-B, HLA-F, HSD17B14, IDS, IFI16, IGF1R, IGF2BP2, IL2, ITGB8, LFNG, LRRC32, MAPK1, MATN2, MCAM, MCOLN1, MFSD6, MTURN, MXD1, MYOZ2, NBEAL1, NID1, NLRX1, NMRK1, NPM1, PABPN1, PALLD, PARD6A, PBXIP1, PHOSPHO1, PIDD1, PLEKHA7, PML, PPFIA1, PRDX4, PRKCH, PRNP, PTX3, RAB1A, REPS2, RHOA, RHOU, RORA, RRAD, SATB1, SETD3, SGPP2, SHC1, SIN3B, SLC16A3, SLC29A3, SLC44A2, SMURF2, SPTBN2, SSC5D, TAPBPL, TENM2, TGFBI, TGM1, TLL2, TNFRSF21, ULBP1, ULBP2, UPP1, VAV3, YPEL2, ZC3H12A
Column: 41392_2025_2279_MOESM9_ESM.xlsx-100_Random_UP-List_11_UP

Genes (106): ACSL1, ADAM17, ADCY6, ALDH1L2, ALOX5AP, ANKRD1, ATG9A, ATP6V1G1, BEAN1, C1QL1, C1RL, CAV1, CAV2, CCL2, CCL4, CCNO, CDC50A, CDK18, CDK5, CELSR3, CHPF2, CITED4, COL6A2, CPQ, CSPG4, CTNNB1, CXCL5, CXCL8, DRC4, DUSP5, EPN3, FBN1, FGF1, FILIP1L, FOXO4, GPNMB, GRK4, HEG1, HGF, HHEX, HMGA2, HSD17B14, HSPB7, ICAM1, IFIT2, IL10, IL1B, KCNN3, KMT5A, LCAT, LDLR, LMCD1, LSMEM1, LTB4R, LTBP2, MAP3K7CL, MMP11, MMP13, MMP15, MVK, MYLK, MYO1D, NBEAL1, NINJ1, NLRC5, NOL3, NPPA, NPTXR, NSG1, PCSK5, PDGFC, PIEZO1, PMEPA1, PNLIPRP3, PPBP, PPP3CC, PRNP, PTPRE, RAB7A, RHOA, RUNX1, S100A4, SERPINB2, SKIL, SLC20A1, SLC7A7, SLC7A8, SLC9A7, SPTBN1, SPTBN2, SQLE, ST6GALNAC2, STAT5A, SYNPO2L, TAP1, TAPBPL, TBC1D9, TBX21, TGFBI, TNFRSF1A, TNFSF11, TNFSF15, TPM1, TPM2, TRIM22, VWF
Column: 41392_2025_2279_MOESM9_ESM.xlsx-100_Random_UP-List_12_UP

Genes (105): ABCA3, ACP5, ACTA2, ADAMTSL4, ADTRP, AGAP3, AGRN, AMPD3, APOL1, AQP3, ARSG, ASB2, ATR, B3GNT2, BAK1, BID, C3, CAMK2B, CAVIN1, CBX3, CCDC80, CCL3, CD36, COL6A2, COL7A1, CPEB2, CRABP2, CROT, CST3, CSTB, CTSZ, CXCL11, CXCL16, CXCL3, CXCR4, CYFIP2, DHRS13, DOCK8, DOCK9, EHD1, ENPP4, EPPK1, EYA2, FAM3C, FNDC1, FTH1, GNAO1, HEG1, HGSNAT, IFNGR1, IGFBP7, IL13, IL1RAP, IRF1, ITGB1, JDP2, KLHL3, LAT2, LDHA, LRCH4, MANBA, MAP1B, MAPK1, MCAM, MFAP5, MMP12, MMP9, MYL1, NIPAL4, NPPA, NPTXR, OAS1, OPTN, PABPN1, PARD6A, PDLIM1, PI3, PLD3, RGMB, RPE65, RPS28, RPS29, RRAS, S1PR5, SEL1L3, SEMA6D, SGSH, SKIL, SLC6A8, SMARCB1, SOD3, SORBS1, STAT5A, STEAP3, STK11, TAP2, TNFRSF21, TRIB3, TSPAN10, TSPAN13, UBA7, ULBP2, WIPI2, XBP1, YPEL3
Column: 41392_2025_2279_MOESM9_ESM.xlsx-100_Random_UP-List_13_UP

Genes (106): A2M, ABCA1, ABCC3, ADAMTS7, AKR1B1, ALDH1L2, ANXA3, ASIC3, ATF3, BAK1, BHLHE40, BMF, CASKIN1, CBLN2, CCDC88C, CCN1, CCNE1, CCNO, CD99L2, CDC42BPG, CDKN2A, CELSR2, CELSR3, CHPF2, CLTB, CMKLR2, COL4A5, COX6A2, CPEB1, CPEB2, CREG1, CSPG4, CXCL3, CXCL8, DDRGK1, ENPP4, ERN1, FAM171A2, FAM177A1, FRAS1, FST, FTH1, GATA4, GBP2, GDNF, GOLGB1, HADHA, HES4, HKDC1, HLA-C, HLA-F, HOPX, HTR1D, IL10, JAG2, KLHL4, KMT5A, KRT17, LAMC1, LTBP2, MAP1B, MAP3K7CL, MAPK3, MAST1, MGP, MMD, MMP24, MMP7, NAPA, NID1, NMRK1, NOX1, NRBP2, OSBPL1A, PBXIP1, PCGF2, PDLIM4, PDLIM5, PIDD1, PLA2R1, PLOD3, PML, RAB6B, RALGPS1, RHOU, RND3, RSAD2, RUNDC3B, S100A4, SERPINA3, SHC1, SLC17A5, SLC31A2, SLC35E1, SORBS1, SORBS3, SYTL4, TACC1, TMEM86A, TNFRSF10C, TNFRSF1A, TP53BP1, TRPM8, ULBP1, VIPR1, WDR37
Column: 41392_2025_2279_MOESM9_ESM.xlsx-100_Random_UP-List_14_UP

Genes (106): ACTA2, ADTRP, ALDH1L2, AMPD3, APOL1, ARG1, ATF5, ATF6, BACE1, BCL2L2, BEGAIN, C1QL1, CCL11, CCL5, CDIP1, CDK5, CDKN1B, CDKN2AIP, CERS1, CFI, CHD5, CSF1, CSF2, CSF3, CXCL14, CYBB, CYBRD1, DUSP5, EBI3, EFEMP1, ENPP2, FNDC3B, FST, G0S2, GALNT18, GM2A, GOT1, GPNMB, GPRC5A, HBP1, HDAC11, HMGA2, IFI6, IGFBP5, IRF7, JAG2, KDM5B, KIFC2, KRT17, LARP6, LDB3, LGALS9, MAOA, MAP3K9, MCAM, MFN1, MMD, MMP1, MMP14, MMP15, MMP3, MPZL3, MVK, NGF, NID1, NINJ1, NOX1, NPPC, NSG1, NTN1, PIM1, PLEKHA4, PMEPA1, PNPLA7, POSTN, PPFIA1, PTK7, QPCT, RAB39B, RB1, RBL2, RBPMS2, RDX, SAA2, SAMD9L, SENP5, SERPINB2, SEZ6L2, SHC2, SLC9A3, SLMAP, SPHK1, SSC5D, STAT5B, TBC1D9, TIPE3, TNFRSF1A, TP53, TPM1, TRANK1, TRIM29, TSPAN13, TXNIP, VEGFA, ZDHHC1, ZMAT3
Column: 41392_2025_2279_MOESM9_ESM.xlsx-100_Random_UP-List_15_UP

Genes (108): ABCA8, ABI3BP, ACOT7, ACTN1, ADAMTS7, ADAMTSL4, ANGPTL4, ARSG, ATG9A, ATOSB, ATP2A3, BRAF, BTK, C1S, CCDC80, CCL3, CCNO, CD36, CGAS, CLIP3, CLTB, CNOT12, COL19A1, COL4A2, CPEB1, CPT1C, CRLF1, CSPG4, CXCL5, CXCR4, CXXC4, DGAT2, EFEMP1, ENO2, ENO3, EPN3, FOXO1, GALNT12, GBA1, GLB1, GNAO1, HEXA, HLA-DMA, HLA-E, HSPA9, ICAM1, IGF2, IL1RN, IL4, IL6, ISG15, JAG2, KAT2B, LGALS3BP, LMNA, LMO2, LRRC32, MANBA, MAP1B, MAPK1, MAPKBP1, MATN2, MFN2, MFSD6, MMP12, MMP14, MXD1, NAGK, NFKB1, NMNAT2, NPPA, NTN1, NUP210, PAQR4, PLEKHA4, PNPLA7, PPIF, PSEN1, PSG2, RAB6B, RB1, RMDN2, RNF7, SLC17A5, SLC2A6, SLC31A2, SLMAP, SMURF2, SPIRE2, SPOCK1, SPRYD3, SVEP1, SVIL, TAP2, TFPI2, THEM6, THRB, TSC22D3, TXNDC16, UBR3, VASH1, VASP, VCL, VEGFA, WARS1, WNT3, XPO1, ZMAT3
Column: 41392_2025_2279_MOESM9_ESM.xlsx-100_Random_UP-List_16_UP

Genes (106): ACP5, ADAMTS4, AGAP3, ALPL, ASIC3, ATM, ATP2A3, ATP6V0E2, B3GNT2, BEGAIN, BMF, BNIP3L, BSG, C1QTNF6, CBX7, CCL4, CCL8, CCND1, CD36, CFD, CHEK2, CHI3L1, CITED4, CLDN1, CLIP3, COL4A1, COL7A1, CPEB2, CPT1C, CTDSPL, CXCL1, CYB561A3, CYBB, CYFIP2, DCLK1, DMRTA1, DSP, EHF, ENDOD1, EPPK1, ERG, ESM1, EYS, FGFR3, FLVCR2, FOXO1, GALNT12, GATA4, GATA6, GPRC5A, HLA-B, IGF2, IL18, IL1B, ISG20, ITPR1, KAT2B, KDM6B, L1CAM, LDB3, MMP9, MX1, NBEAL1, NIPAL4, NTN1, OLFML2A, OLFML3, ORAI3, PAQR7, PARP9, PHLDB1, PLEKHA4, PMEPA1, PRICKLE2, PSAP, RASD1, RASSF5, RBL2, RUNX1, SAMD12, SCD5, SLC20A1, SLC25A20, SLC26A2, SLC2A6, SLC35E1, SLC7A8, SMARCB1, SOD1, SPOCK1, SQSTM1, STAT5A, STAT6, STC1, SYNPO2L, TACC1, THRB, TLR2, TLR4, TMED3, TMEM229B, TNFRSF10D, TPM2, UBA7, VAV3, VCL
Column: 41392_2025_2279_MOESM9_ESM.xlsx-100_Random_UP-List_17_UP

Genes (105): A2M, ACLY, ACTBL2, ADAMTSL4, ALDH2, ASB2, ATF3, ATOSA, ATP6V0E2, ATRX, BBC3, BEAN1, BHLHE41, BIRC3, BMP1, CCNE1, CGAS, CLIP3, CMKLR2, CNIH3, COL15A1, COL4A1, COL4A4, COL6A1, CRLF1, CST3, CTSH, CTSS, CXCL2, DDX49, DGAT2, DST, ERN1, EYA2, EYS, FAS, FBN1, FGFR2, FILIP1L, FLNC, FLVCR2, FNDC3B, FOLR3, FOXO4, FRMD8, FTH1, GADD45G, GALNT18, GDF15, GPNMB, GPR155, HEXA, HKDC1, HRAS, IFITM1, IL10, IL2, IRF9, KCNN3, LAMB1, MAP3K7CL, MMP1, MMP10, MMP13, MMP3, MPZL1, MRC2, MXD4, MYLK, MYOZ2, NMNAT2, NOS2, NOX1, NPM1, PDGFC, PF4, PHLDB1, PLK3, PLOD1, PML, PPFIA1, PTPRR, RAB1A, RAB7A, RHBDF2, RMDN2, RNF7, RPS6KA6, RRAGD, RUNX2, S1PR5, SAA2, SLC2A6, SMPD3, SORBS1, SPHK1, SQLE, THBD, TNFRSF10D, TP53INP1, TRAF1, ULBP1, ZBTB17, ZDHHC1, ZYX
Column: 41392_2025_2279_MOESM9_ESM.xlsx-100_Random_UP-List_18_UP

Genes (107): ABCA1, ABCA3, ACER2, ADAMTS7, AGT, ANO2, AQP3, ARHGEF25, ATM, B3GAT1, BMP2, CAV1, CBX3, CCL11, CCL20, CCND3, CCNE1, CDK18, CDKN2B, CEL, CES3, CFD, CNOT12, COL3A1, COX6A2, CREG1, CSRP1, CTSS, CXADR, CXCL16, CXCL3, DDR2, DHCR24, DOCK8, EFEMP2, F10, FADS3, FGF18, FILIP1L, FN1, FOLR3, HDAC11, HERC5, HLA-B, HOPX, IFIT2, IFITM10, IFNG, IL32, IL7, ITGA7, JAG2, KCNN3, LAYN, LCAT, LFNG, LMO2, MAP2K1, MAP3K6, MAP3K9, MMP14, MPZL1, MPZL3, MRC2, MT2A, MUC1, MYO1D, NLRP3, NOX4, NPTXR, OLR1, OXTR, P4HA2, PADI2, PCSK5, PDGFB, PLEKHA7, PLOD3, PNPT1, PPFIA1, PRSS22, PSEN1, RALGDS, RNF7, RORA, SCNN1D, SERPINE1, SLC16A3, SLC25A4, SLC2A6, SLC48A1, SLC9A1, SLMAP, SPATA18, STC1, TBX21, TGFB1, THBD, TLR4, TMEM178A, TRIB3, TSPAN10, TXNDC16, UBA7, UBD, VCAN, ZDHHC1
Column: 41392_2025_2279_MOESM9_ESM.xlsx-100_Random_UP-List_19_UP

Genes (108): ABCA1, ACLY, ACTN4, ADAMTS7, AGT, APOD, APP, ASB2, ATG2A, ATP1A1, ATP2B4, ATRX, B2M, BACE1, BBC3, BST2, CCL11, CDK18, CDK5, CKB, CLSTN2, CNTNAP1, COX6A2, CREG1, CSF1, CTSD, CXCL8, CXCL9, DDB2, DGAT2, DHRS13, DSE, EIF4A2, EMP2, ENDOD1, ERN1, EYA2, F11R, GALNT12, GATA6, GBA1, GDF15, GRK4, HCN3, HLA-DMA, HLA-E, HPSE, HSPA6, HSPA9, IFITM10, IFNGR2, IL2, ING1, IRF1, ITGA5, ITPR1, KCNH3, KLHL3, KRT17, LAMA5, LAMC1, LAT2, LMO2, MFAP5, MYH9, NAGK, NBEAL1, NUPR1, PERP, PIEZO1, PPBP, PRKAB2, PSG2, PSMB8, PSME4, RAB40B, RAMP1, RHOU, RNASEL, RPS6KA6, RRM2B, RUNDC3B, SAA2, SENP5, SKIL, SLC25A20, SLC44A2, SLC7A8, SLC9A1, SMPD3, SPARC, SPTAN1, ST8SIA5, STEAP3, STX12, TFPI2, TGM2, TLR3, TLR4, TNFRSF1A, TNFSF10, TP73, TPK1, TRIM45, TRPM8, TXNDC16, WDR37, ZBTB17
Column: 41392_2025_2279_MOESM9_ESM.xlsx-100_Random_UP-List_20_UP

Genes (108): A2M, ACTA1, ADAMTS7, ALDH2, ANKRD9, ARHGEF16, ASIC3, ATG9A, ATP13A2, ATP6AP1, BCL6, BID, BST2, C1QL1, CAV1, CAV2, CCL20, CCL7, CHD5, CKB, CLIP3, CMYA5, COL19A1, COL4A2, COL5A1, CTSD, CXADR, CYBRD1, DDIT4, ENO3, ENPP2, ERN1, FADS3, FAM3C, FASLG, FOLR3, FST, GATA6, GPRC5A, HSPA4L, IGFBP2, IL12A, IL15, IL32, IL6, IRF5, IRF6, IRF9, ITGA7, KAT2B, KLHL24, LAMB1, LDLR, LGI2, LRP1, LSMEM1, MAP1B, MDGA1, MEOX2, MFAP5, MICA, MRC2, MSC, NAGK, NINJ1, NLRC5, NOTCH3, OLAH, OPTN, PNLIPRP3, POSTN, PRDX1, PRRT2, PTPRM, RAB9B, RAC1, RASEF, RDX, RGMB, RNF213, RUNX1, S100A13, SDF2, SEMA3C, SENP5, SHC1, SLC29A3, SLC9A3, SP110, SPATA18, SPIRE2, STC1, STEAP3, STX4, SYNPO2L, TGFBI, TGFBR3, THEM6, TOX2, TP53, TP53INP1, TRIM29, TRIM9, VSNL1, YPEL3, ZBTB7C, ZC3H12A, ZSCAN18
Column: 41392_2025_2279_MOESM9_ESM.xlsx-100_Random_UP-List_21_UP

Genes (108): ACSL1, ACTN1, ADAMTSL3, ADM2, ANKRD9, ANO2, ATG9A, ATOSA, ATP6V1F, ATP6V1H, B3GNT2, BACE1, BBC3, BMF, CCL4, CCL8, CDK5, CELSR3, COL12A1, COL7A1, COLEC12, CPEB2, CPQ, CXCL1, CXCL2, CXCL6, DDB2, DDIT3, DDRGK1, DHCR24, DMRTA1, DUSP5, EFEMP1, ENTREP1, ETS2, FICD, FRMD8, GALNT18, GHR, GLB1, HLA-A, HLA-DMA, HMGA2, HOPX, HPSE, HSPA9, ICAM1, IFI44, IGFBP4, IGFBP5, IRF6, IRF9, JAK2, KCNN3, KIFC2, LARP6, LFNG, MAMLD1, MAP2K2, MAP3K6, MAP3K9, MAPK11, MEGF6, MEOX2, MMP7, MYO1D, NECTIN4, NOTCH1, NPR3, NR3C2, PAM, PARP3, PHLDB1, PIM1, PLEKHA4, PLEKHH2, PLOD1, PPIF, RAB7A, REEP2, RNF144B, RPS29, SCARA3, SCARA5, SDF2, SGSH, SH3PXD2A, SKIL, SLC15A2, SLC2A12, SLC35E1, SLC44A2, SLC6A15, SLC9A3, SLMAP, SMPD3, SMYD3, SPIRE2, SREBF1, ST6GALNAC2, ST8SIA5, STAT5B, STEAP3, TGFB2, THBD, TRIM29, VAV3, ZYX
Column: 41392_2025_2279_MOESM9_ESM.xlsx-100_Random_UP-List_22_UP

Genes (107): ABCA8, ADAMTS5, ADCY6, ALOX5AP, AMPD3, ARFGEF3, ATF3, ATG2A, BEAN1, BHLHE40, BHLHE41, BIRC3, BMP2, CDK5, CFD, CSF2, CST3, CXCL11, CXCL8, DDRGK1, DEPP1, DMKN, ENDOD1, ERBB2, F10, FAM171A2, FAM177A1, FGF18, FOXA1, FRAS1, FSTL3, GADD45B, GALNT12, GBP1, GBP2, GDNF, GRN, HDAC11, HSPB7, HSPB8, ICAM1, IDS, IFITM1, IGF1, IL32, ISG15, ITGA7, ITGB4, KAT2B, KDM6B, KLHL4, KMT5A, LAMB1, LFNG, LGALS9, LRP1, LRRC32, LTBP1, MAP2, MAPK8, MCOLN1, MDGA1, MFSD6, MICA, MMP2, MVK, NBEAL1, NID1, NUPR1, OLFML2A, OSBPL1A, PAQR7, PLA2R1, PNPT1, PRDX1, PROCR, PRODH, PSMB8, RAB11FIP5, RDX, RRAD, SCARA3, SDC1, SETD3, SLC16A1, SLC9A3, SMIM3, SMYD3, SPRYD3, ST6GALNAC2, STAT3, STK11, TBC1D9, TGFBR1, THEM6, TMED3, TMEM86A, TP53, TP73, TXNIP, UBA7, VAV3, VCL, YPEL3, ZC3H12C, ZMAT3, ZNF365
Column: 41392_2025_2279_MOESM9_ESM.xlsx-100_Random_UP-List_23_UP

Genes (108): A2M, ADAM17, ADAMTS4, AHR, APLP1, ATM, ATRX, B3GAT1, BMP4, CAV1, CCL5, CDC42, CDKN1A, CDKN1C, CELSR2, CGAS, CLIP3, COL15A1, COL1A2, CTSS, CX3CL1, CXCL14, DCLK1, DDR2, DDRGK1, DMKN, ECM1, EIF4A2, EML6, ENPP4, EPHX1, EYA2, FNDC3B, FOXO1, FTH1, GABRQ, GBA1, GBP1, GPRC5A, GSTM1, HAVCR2, HEPHL1, HLA-B, HLA-F, HRAS, HTR1D, IL13, IL32, IRF3, IRF5, IRF6, ITGB4, KLHL3, KLK3, LAMB1, LEP, LMO2, MAP3K7CL, MAPK1, MAPK14, MATN2, MCAM, MICB, MRC2, MYL1, MYLK, NECTIN4, NPEPPS, NPR3, OLFML2A, PARP12, PDGFC, PF4, PHLDB1, PI3, PLAU, POGLUT1, PPL, PRSS22, PTK7, PTPRR, PTX3, RALGDS, RALGPS1, RNF144B, SAA2, SCNN1D, SGPP2, SLC25A20, SMPD3, SORBS1, SPOCK1, STK11, SVIL, SYK, TAPBPL, TLR2, TLR3, TMEM132A, TNFRSF21, TRIB3, TRPM8, TSC22D3, TXNDC16, WDR37, WNT3, WNT5A, ZMAT3
Column: 41392_2025_2279_MOESM9_ESM.xlsx-100_Random_UP-List_24_UP

Genes (107): ABCA12, ABCA8, ABI3BP, ADM2, ADTRP, AHR, APOE, AQP3, ARFGEF3, ARG1, ATP2A3, BCL2L2, BMP7, BTK, CA11, CAMK2B, CBLN2, CCL3, CD99L2, CDC42, CELSR3, CHD5, CXCL3, DKK2, DPP4, DRC4, DSP, E2F7, ERN1, EYA2, FAM3C, FBN1, FICD, FLVCR2, FNDC3B, FOLR3, GALNT10, GBP2, GDNF, GOLGB1, HADHA, HHEX, HMGA2, HSPG2, IFIT2, IFITM10, IL4, IRF1, IRF6, KAT2B, KDM5B, KEAP1, L1CAM, LAMB1, LMCD1, LOXL2, LOXL4, MAP2K3, MAPK3, MAPK8, MMP14, MMP9, MRC2, MYH9, MYOZ2, NAGK, NRAS, NRBP2, OSBPL1A, PDE4C, PEBP1, PI3, PLA2R1, PNPT1, POGLUT1, PPIF, PRKN, PROCR, PRRT3, PSME4, PTPRM, RAB1A, RASEF, RBL2, RHOA, RHOU, RNF128, RNF144B, RSAD2, SCARB1, SEMA6D, SLC25A29, SLC48A1, SMPD3, SPINT1, SRPX, SYTL4, THEM6, TIAM1, TNFRSF10D, TP53, TRPM8, VEGFA, ZC3H12C, ZMAT3, ZSCAN18, ZYX
Column: 41392_2025_2279_MOESM9_ESM.xlsx-100_Random_UP-List_25_UP

Genes (106): ABCA8, ACE, ACP5, ADM2, ALOX15B, ALPL, ANGPT2, ANKRD9, APP, ASB2, ATF5, ATP6V1H, B3GNT2, BGN, C1R, CAV2, CAVIN1, CBLN2, CCL1, CCND2, CD177, CD44, CDKN1C, CDS2, CEBPB, CERS5, COL3A1, COLEC12, DHRS13, DMRTA1, EPPK1, FADS3, FAM171A2, FAM177A1, FASLG, FGF2, FLNC, FTH1, GM2A, HEG1, HERC5, HLA-E, HMGA2, HSPB1, IGFBP3, IL2, IL32, INPPL1, IRF6, ISG20, JDP2, KCNC4, KLK3, LARP6, LDHA, LIMK1, LMO2, LTBP2, MAMLD1, MCAM, MFSD6, MMP14, MPZL3, MTOR, NMRK1, NUP210, OAS1, OLAH, OPTN, PARP3, PBXIP1, PEBP1, PHOSPHO1, PLK3, PPL, PSG2, RDX, RPS6KB1, SAT1, SENP5, SLC25A20, SLC29A3, SLC31A2, SLCO2B1, SMAD3, SMPD3, SORBS1, SP110, SPP1, SPRYD3, SQLE, STC1, SULF2, SYNPO2L, TACSTD2, TBC1D9, TBX21, TGM2, THRB, TMEM59L, TNFSF15, TP53INP2, TTC29, UBD, VIPR1, WIPI2
Column: 41392_2025_2279_MOESM9_ESM.xlsx-100_Random_UP-List_26_UP

Genes (107): AKAP12, APOL1, APOL2, ARFGEF3, ARHGDIB, ATF6, ATP2A2, ATP6V0A1, ATP6V0E2, B3GNT2, BAK1, BCL6, C1QTNF6, C1RL, CBX3, CCDC88C, CCL11, CCND1, CD177, CDC42SE1, CEL, CLIP3, CNTNAP1, COL4A4, COL4A5, COL5A1, CXCL10, CXCL8, CXCL9, CYBB, DDX49, DKK2, DMKN, DRC4, EBI3, ENDOD1, ENO2, EPSTI1, ERG, ERN1, FRAS1, GADD45A, GADD45B, GALNT18, HADHA, HBP1, HERC5, HES4, HGF, HOPX, HSPB1, IGF2, IGFBP5, IGFBP7, IL10, IL1A, INSIG1, IRF2BP2, KDM6B, LOXL4, LPP, LSMEM1, MAPK14, MFAP5, MMP7, MX1, NAPA, NFAT5, NRCAM, PAQR4, PARP3, PI3, PIEZO1, PIK3IP1, PLEKHA4, PLK3, PPFIA1, PRSS22, PSAP, PSG1, RDX, RHOU, RPS28, RPS6KB1, SGSH, SLC16A3, SLC2A12, SLC7A7, SNCA, SOD1, SP110, SPHK1, SPON2, SPP1, SSC5D, STX12, TBX21, TENM2, TGFB2, TGM1, THEM6, TIMP2, TLL2, TMEM132A, TNFSF10, TP53INP1, VCAN
Column: 41392_2025_2279_MOESM9_ESM.xlsx-100_Random_UP-List_27_UP

Genes (106): ACTA1, ACTC1, ADAMTS5, ANOS1, APOA1, ARSG, ATM, BFSP1, BRAF, BTBD10, BTK, CBLN2, CBX7, CCNO, CD63, CDKN1B, CDS2, CITED4, COL3A1, COL4A1, CRABP2, CTDSPL, CXCL2, CXCL8, CYB561A3, DCBLD2, DHRS3, DMRTA1, DUSP5, DYSF, EML6, ENPP4, F10, FAM177A1, FICD, GADD45A, GATA6, GBE1, GPR155, HBP1, HEG1, HERC5, HGF, HSPA9, IDS, IL32, IRF3, ITGB8, KAT2B, KRT7, LAMB1, LCP1, LDB3, LGALS9, LMNA, LOXL2, MAP2, MICA, MMP13, MTOR, MYO1D, NOL3, NOTCH1, NPPC, NR3C2, NRCAM, PABPN1, PAM, PAQR4, PHOSPHO1, PIEZO1, PLEKHA7, PRKAB2, PRODH, PTK7, PTPRM, RAC1, RALGPS1, RBL2, RDX, REEP2, RRAD, SCARA5, SCD5, SEL1L3, SEMA6D, SHC2, SLC26A2, SMARCB1, SMYD3, SPARC, SPP1, STX4, SYK, TFPI2, TLL2, TLR3, TNFSF10, TPM2, TRIM45, TSC22D3, UBD, UBR3, ULBP1, VCAN, WIPI2
Column: 41392_2025_2279_MOESM9_ESM.xlsx-100_Random_UP-List_28_UP

Genes (106): ACOT7, ACP3, ADCY6, ANGPTL2, ANKRD1, ARG1, ASB2, ATOSA, BCORL1, BIRC3, CCND1, CDK5, CEL, CERS5, CGAS, CHD5, CHEK2, CLIP3, CLPTM1, CLTB, CMYA5, COL24A1, COL7A1, COLEC12, CTSH, CTSS, CTSZ, CXCL6, DCLK1, DDIT3, DKK3, DSP, DYSF, EHD1, ENPP4, ERN1, FRAS1, FSTL3, GATA6, GBP1, H2AX, HEG1, HTRA3, ICAM5, IFI44L, IL23A, INHBA, IRF5, ITGA7, KRT17, LCAT, LEPR, LRCH4, MAP3K9, MAPK14, MAPK3, MATN2, MEOX2, MMP13, MMP15, MPZL1, MVP, MYL9, NCF2, NPM1, PAPPA, PAQR4, PBXIP1, PCSK1N, PHLDB1, PIM1, PLAU, PLOD3, PPARGC1B, PPM1H, PRRT3, PSAP, PTCHD4, PTGDS, PTX3, PXDN, RBL2, RELA, RRAS, RSAD2, RUNX1, SCARA3, SDC1, SERPINA1, SLC29A3, SLC6A15, SLMAP, TACSTD2, TENM2, TFAP2A, TIMP2, TIPE3, TLL2, TNFSF15, TP53BP1, TP53INP2, TRIB3, TXNIP, VCAN, XPO1, ZBTB7C
Column: 41392_2025_2279_MOESM9_ESM.xlsx-100_Random_UP-List_29_UP

Genes (107): ABTB1, ADAMTS7, AKAP12, ALOX15B, APOL2, APP, ARHGAP24, ATP2B4, ATP6AP1, ATP6V0A1, BCL2L1, BCL6, BIRC3, BOK, BSG, CCND3, CD44, CDKN1A, CDKN2D, CFI, CHODL, CKB, CNOT12, CNTNAP1, COL10A1, COL3A1, COL6A2, COLEC12, CXCL3, CYP1B1, DDRGK1, DST, DYSF, ECHDC2, F10, FADS3, FILIP1L, FLNC, FNDC4, FOXO4, GALNT18, GDNF, GLB1, GLRB, GRK4, HSPA4L, HSPA9, HSPB7, HTRA3, IFIT2, IL23A, ITGB8, KEAP1, KLHL4, KLHL5, LAT2, LDB3, LEP, LIF, MAN2A1, MDGA1, MFN2, MICB, MMP1, MTURN, NINJ1, NLRP3, NRAS, OLFML2A, PARP3, PBXIP1, PF4, PLEKHA4, PNPLA7, PPARGC1B, PPFIA1, PRKN, PSEN1, PTGER4, PTX3, RB1, RBM38, RHBDF2, RNF152, RNF7, RRAS, SLC2A1, SLC35E1, SLC6A8, SLCO2B1, SMPD3, SPP1, SRRT, TACSTD2, TLL2, TMED3, TMEM132A, TP53INP2, TPM2, TSPAN9, UBD, UBR3, VCAN, VCL, VWF, WIPI2, YPEL2
Column: 41392_2025_2279_MOESM9_ESM.xlsx-100_Random_UP-List_30_UP

Genes (106): ACE, ACLY, ACTBL2, ACTN1, ADCY6, ADM, AKAP12, ARL8B, ATP1A1, ATP6V0E2, BCL2A1, BFSP1, BHLHE41, BMF, BMP2, BST2, CDC50A, CDKN1B, CDKN1C, CHPF2, CHRNA9, CLIC3, CNIH3, COL10A1, COL4A4, COL5A1, CPT1C, CREG1, CSPG4, CTSZ, CXCL2, CXCL6, CXCL8, CYP26B1, DDX49, DHRS3, DMRTA1, ENC1, FOXO1, FOXO4, GALNT10, GRN, HLA-E, HPSE, HSPB1, HSPG2, IDUA, ING1, JAG2, JDP2, LAYN, LEP, MAP2, MAPK14, MCOLN1, MDGA1, MFN2, MMP12, MMP13, MMP24, MPZL1, MX1, MXD1, NID1, NINJ1, PARP9, PHOSPHO1, PLSCR4, PMEL, PRICKLE2, PRRT2, PTGER4, PTPRM, RAB11FIP5, RASD1, RELA, RNASEL, RRAGD, RUNX1, S100A4, SCARA5, SEL1L3, SENP5, SERPINF1, SETD3, SHC2, SIN3B, SKIL, SLC2A12, SLC39A14, SPIRE2, SPOCK1, SRPX2, ST6GALNAC2, ST8SIA5, STX4, SUMO2, TIMP2, TLR2, TNFRSF10B, TNFRSF21, TNFSF15, TSC22D3, TSPYL2, TXNIP, YPEL3
Column: 41392_2025_2279_MOESM9_ESM.xlsx-100_Random_UP-List_31_UP

Genes (107): ACP5, ACTA1, AGAP3, AKR1B1, APOE, APOL1, APOL2, ARL6IP5, ATF6, ATP6V0E2, ATRX, BAK1, BCL2L1, BCL6, BEAN1, C1S, CBX7, CCL20, CD99L2, CNIH3, COL4A5, COLEC12, CSF1, CXCL1, CXCL6, CXCL9, CYFIP2, DAPK2, DHRS3, EFHD1, EHD1, ENDOD1, ENTREP1, ERG, FBN1, FLVCR2, FN1, FNDC4, GALNT10, GDNF, HHEX, HLA-E, HOPX, IL1RAP, ING1, KLHL5, LCP1, LOXL4, LTBP1, MAPK1, MICA, MVP, MX1, MYL9, NFAT5, NGF, NRAS, PAM, PDLIM4, PHOSPHO1, PLAT, PLD1, PRDX1, PRKCD, PRKCH, PRNP, PSG1, PTCHD4, RAB11FIP5, RAB7A, RASD1, RMDN2, RRAGD, RUNX2, S100A4, SAMD12, SCARA3, SDF2, SEMA3C, SLC16A3, SLC25A29, SLC2A6, SPARC, SPATA18, SPTAN1, SQLE, SREBF1, STAT5B, STX12, SVIL, TACC1, TAPBPL, TBX21, TFAP2A, TFPI2, TGFBR1, THBS2, TNFRSF21, TRAF1, TRIB3, UBR3, ULBP2, UPP1, VASH1, VEGFA, XIRP2, ZBTB7C
Column: 41392_2025_2279_MOESM9_ESM.xlsx-100_Random_UP-List_32_UP

Genes (107): ABI3BP, ANKRD1, ANXA3, APOE, ARL4A, ATF3, ATOSB, ATP2A3, ATP6V1F, B3GNT2, BCL2L1, BEGAIN, BID, C1RL, CAV1, CAVIN1, CCL20, CD177, CD44, CDKN1B, CDKN2A, CDKN2D, CHRNA9, CLIP3, CNIH3, COL5A1, CPEB2, CSF3, CX3CL1, CXCL1, DDIT3, DEPP1, DIO2, ELMOD1, EPN3, ETNK1, FAM3C, FASLG, FICD, FNDC1, FOLR3, FRMD8, GABRQ, GDNF, GM2A, GSTM1, HIVEP3, IFNG, IGFBP2, IL4, JAK1, KLHL5, KRT17, LCP1, LEPR, LFNG, LGALS3BP, LGI2, LONRF2, MAMLD1, MAN2A1, MAP1B, MGP, MICB, MMP10, MMP8, NLRX1, NOTCH1, NTN1, OLFML3, ORAI3, PARP12, PARP14, PDLIM5, PDXK, PLA2R1, PNLIPRP3, PPARGC1B, PPIF, PRKAB2, PRKCD, REPS2, RHBDL1, RNF128, RSAD2, RUNDC3B, SLC39A14, SQLE, SQSTM1, SUMO1, TACSTD2, TAGLN, TENM2, THBS3, TIMP2, TMEM132A, TNF, TNFRSF10B, TNFSF15, TP53, TP53I3, TPM2, TXNRD1, UBA7, VCAN, VGF, ZBTB17
Column: 41392_2025_2279_MOESM9_ESM.xlsx-100_Random_UP-List_33_UP

Genes (105): ADAMTSL4, ADM, AGAP3, AHR, ALOX15B, ANGPT2, ANGPTL4, AOX1, ARFGEF3, ARHGEF16, ARL6IP5, ARSG, ATF5, ATG2A, ATP2A2, ATP6V1H, B3GNT2, BEGAIN, BGN, C3, CBX3, CCNG1, CDK18, CDKN2B, CHEK2, CHI3L1, COL4A5, CST3, CTDSPL, CTNNB1, CTSS, CXCL1, DDIT4, DKK2, DPP4, DUSP5, FCGRT, FRAS1, GBE1, GNAO1, GPRC5A, HES2, HLA-DMA, HSPB7, IFIT2, IGFBP7, INHBA, ITGB4, JAK2, KIAA0513, LAMC1, LYST, MAMLD1, MAP2, MAP3K9, MAPKBP1, MAST1, MCAM, MMP2, MPZL1, MUC1, MXD1, MYO1D, NAPA, NFKB1, NIPAL4, NLRC5, NOL3, NOS2, NOX4, NPPC, ORAI3, OSBPL1A, PLEKHA4, PLOD1, POGLUT1, PPP3CC, RBM38, RNF213, RNF7, RORA, S100A4, SATB1, SCARA5, SDC1, SEMA3C, SLC12A4, SLC39A14, SLN, SPRYD3, SPTBN1, ST6GALNAC2, SYTL4, TGFBR2, TMEM59L, TNFSF10, TRIM22, TSPAN9, ULBP2, VASP, VAV3, YPEL3, ZBTB17, ZC3H12A, ZNF365
Column: 41392_2025_2279_MOESM9_ESM.xlsx-100_Random_UP-List_34_UP

Genes (107): ABCA1, ABCC3, ABI3BP, ADAM10, ADAMTS7, ADAMTSL3, ADM, ANGPTL4, ANOS1, ATP13A2, B3GNT2, BCL2L2, BFSP1, CA11, CBLN2, CD177, CDC42, CDC42BPG, CDKN2AIP, CLTB, COL19A1, COL24A1, COL3A1, COL5A1, CTSS, CXCL3, CXCR2, CYB561A3, DDIT3, DKK1, DNAI3, DOCK9, DRAXIN, DSP, ECHDC2, EHD1, ENTREP1, EYA2, EYS, FN1, GABRQ, GHR, HSPA6, HTRA3, IGFBP1, IGFBP4, IL10, IL12A, IRF3, KCNH3, KIFC2, LAYN, LDB3, LONRF2, LRRC32, MANBA, MAOA, MAP1LC3A, MAPK1, MAPK14, MAPK3, MDGA1, MICA, MICB, MUC1, MYL9, NBEAL1, NRBP2, OAS1, OLFML3, OXTR, PAPPA, PARP3, PDLIM4, PLAT, PML, PPL, PRDX4, PRKCD, PSG2, RAC1, RHOA, RNF152, RPS6KB1, RRAGD, SLC17A5, SLC7A7, SMAD3, SPINT1, SQSTM1, SRPX2, SYK, TGFB1, TGFB2, TGM1, TGM2, THRB, TIAM1, TNFAIP3, TP53BP1, TP53INP2, TRANK1, TRIB3, TRPM8, TSPAN13, UBR3, YPEL3
Column: 41392_2025_2279_MOESM9_ESM.xlsx-100_Random_UP-List_35_UP

Genes (107): ABCA3, ACSL1, ACTA2, ACTN1, AGT, ANKRD1, ANOS1, ANXA3, ARHGEF16, ARL6IP5, ATG9A, ATM, ATOSA, ATP6AP1, BMF, C1QL1, C1QTNF6, CASKIN1, CAV1, CAVIN1, CBX3, CCL3, CDC50A, CKB, CNIH3, COL12A1, COL1A2, COL3A1, COL4A1, COL4A2, COL6A2, COL8A2, CSF3, CTDSPL, CTHRC1, CXADR, CXCR4, CYFIP2, DHCR24, DHRS13, DIO2, EHD1, ENO2, ERBB2, ERG, F11R, FAM234B, FBN1, GATA4, GPNMB, GPRC5A, GRK4, GSN, H2AX, HSPB8, IL15, IL1RAP, IL1RN, IL2, ING1, IRF2BP2, IRF6, IRF9, ITGA5, KDM4B, KRT17, LMO2, LRCH4, MANBA, MAP1LC3A, MCOLN1, MICALL2, MMP15, MT2A, MYO1D, NPPC, OLFML2A, OLR1, PLAU, PNLIPRP3, PPFIA1, PPL, PPM1H, PRDX4, PRKN, RALGPS1, RCAN1, REEP2, RHOU, RPS6KB1, SLC7A8, SMIM3, SMURF2, ST8SIA5, STAT3, STAT5A, STAT6, STC1, TAPBPL, TGM1, TIAM1, TP53INP1, TXNIP, UPP1, VCAN, ZBTB17, ZBTB7C
Column: 41392_2025_2279_MOESM9_ESM.xlsx-100_Random_UP-List_36_UP

Genes (107): ABCA8, ABI3BP, ACOT7, ACP3, ACTN4, AGTR1, ALOX5AP, AOX1, APOD, ARFGEF3, ARSG, BCAT1, BTBD10, C3, CCL11, CCL20, CCN1, CCNE1, CDK5, CELSR3, CERS5, CLSTN2, COL7A1, CRIM1, CXCL16, CXCR2, CXCR4, CYP1B1, DIO2, DMRTA1, DPP4, DST, EBI3, EHF, ELMOD1, ENC1, FAM3C, FGF1, FOXA1, FTH1, GABRQ, GADD45B, GADD45G, GLRB, GOLGB1, GOT1, GPRC5A, H2AX, HEPHL1, HEXA, HTRA3, IDS, IFI30, IFNGR2, IGF1R, IGFBP2, IL32, IRF5, ITGB8, KIFC2, LAMC1, LCP1, MAOA, MAP3K9, MX1, NBEAL1, NFASC, NFKB1, NIPAL4, NRBP2, PARP3, PARP9, PCSK5, PDGFC, PIDD1, PNPLA7, PPIF, PPM1H, PTPRR, RASSF5, RPS28, RPS6KA6, RRAS, SAA2, SKIL, SLC16A1, SLC20A1, SLC25A20, SLC31A2, SLC52A1, SLC7A7, SLN, SOD1, SPTBN1, SREBF1, SRPX, STAT5A, TAPBPL, TENM2, TGFBR1, THBD, TLR3, TMED3, TMEM178A, TP53I3, TSC22D3, ZDHHC1
Column: 41392_2025_2279_MOESM9_ESM.xlsx-100_Random_UP-List_37_UP

Genes (104): ABCA3, ADAM10, ADAMTSL3, ADGRG1, ANOS1, ATF5, ATP6V0A4, ATP6V0E2, BGN, BMF, BMP7, C1S, CA11, CAV2, CCDC88C, CCNG1, CDIP1, COL4A4, CREG1, CSTB, CXCL10, CXCR4, CYB561A3, CYBRD1, CYP1B1, DGAT2, DMRTA1, DOCK8, DRC4, DYSF, EHF, EML6, ENC1, F10, FAM171A2, FAM177A1, FAM234B, FGF1, FOLR3, GADD45A, GALNT10, GALNT12, GATA6, GBP2, GDNF, GLRB, GNAO1, HSPA4L, IRF1, ITGA5, JUNB, KLHL24, KLK3, LARP6, LGI2, LIMK1, LMO2, MAP3K9, MAPK8, MEGF6, MFN1, MMP15, MMP3, MR1, MYLK, NGF, NR3C2, PARP3, PARP9, PDE4C, PERP, PGR, PLOD3, PNPLA7, PRRT2, PRRT3, RAB40B, RALGPS1, RASD1, RBM38, REPS2, RPS28, S100A13, SAT1, SHC2, SLC20A1, SLC31A2, SLC6A8, SPATA18, SRPX2, SUMO1, SVEP1, TNFAIP3, TNFRSF10B, TRAF1, TRIB3, TRIM9, TSPAN9, TTC29, VCAN, VIM, XAF1, ZC3H12C, ZSCAN18
Column: 41392_2025_2279_MOESM9_ESM.xlsx-100_Random_UP-List_38_UP

Genes (107): ACTN1, ADAMTS4, AKR1B1, ANGPTL4, ANKRD9, ANXA3, APOL1, ATG9A, ATP2A3, BCL2L1, BMP7, CA11, CCL5, CDS2, CNOT12, COL24A1, COL4A1, COL5A1, COL7A1, CROT, CSF2, CXADR, CXCL14, CXCL16, CXCL9, CXCR4, CYFIP2, DDR2, DKK1, DOCK9, DSP, ECM1, EDN1, EHD2, EIF4A2, ENTREP1, ERG, FAM3C, FCGRT, FILIP1L, GADD45G, GPR155, HAVCR2, HEPHL1, HEXA, HSD17B14, HSPA6, ICAM5, IGFBP1, IGFBP5, IL15, INPPL1, IRF1, IRF5, ITGA5, JAK2, JDP2, KDM4B, KEAP1, KLHL4, KPNA1, LDHA, LIMK1, LTBP1, MANBA, MMP2, MMP24, NPR3, OLFML2A, OXTR, PAPPA, PBXIP1, PDXK, PGR, PIEZO1, PLAU, PLK3, POGLUT1, PRDX4, PRRT3, PSEN1, RAB1A, RAF1, RALGDS, RHOU, RNF144B, RORA, SCARA5, SCARB1, SERPINB2, SGSH, SHC2, SLC4A11, SP110, SPOCK1, SPON2, SQLE, STK11, TBX21, TGFB2, TGFBI, TIPE3, TMED3, TRANK1, TRIM22, VSNL1, ZC3H12A
Column: 41392_2025_2279_MOESM9_ESM.xlsx-100_Random_UP-List_39_UP

Paper: PMC12185702 (part 3 of 8)
